Gene lists read by software from the paper's tables and supplementary files (Rummagene). Names were converted to human gene symbols, whatever the organism studied; row order is not kept.

Genes (14): ABLIM2, B2M, DUSP3, GAPDH, GBP2, GBP5, HLA-DPB1, KLF2, METRNL, SDR39U1, SERPING1, TRMT2A, TUBGCP6, UACA
Column: Data_Sheet_1.pdf-0-Gene_Target; Data_Sheet_1.pdf-2-Target_name

Paper: PMC13494970
